Paper: PMC8756099
Gene lists read by software from the paper's tables and supplementary files (Rummagene). Names were converted to human gene symbols, whatever the organism studied; row order is not kept.

Column: S0007114521000866sup001.docx-0-Gene1
Caption: click here to view supplementary material
Genes (8): GAPDH, LAT2, SLC15A1, SLC1A5, SLC2A2, SLC2A5, SLC5A1, SLC6A19
